Paper: PMC5574588
Source: Rummagene, which extracts columns of genes from supplementary tables. Genes are given as human symbols even where the study used another organism, and not in the table's order.

Column: ott-10-4143.nxml--Gene
Caption: RASSF1A gene hypermethylation, various karyotypes were compared between the two groups. As shown in **Table 2**  Comparison of genetic alterations between patients with acute myeloid leukemia with or without hypermethylation of the RASSF1A promoterCytogenetic riskaFavorableIntermediateUnfavorableCytogenetic characteristicsbt(8;21)inv(16)/t(16;16)11q23 abnormalitiesComplex karyotypeNormal karyotypeGene mutationscIDH1ASXL1FLT3KITTET2SF3B1CEBPADNMT3ANPM1NRASSRSF2U2AF1RUNX1
Genes (12): SRSF2, NPM1, IDH1, KIT, TET2, RUNX1, U2AF1, SF3B1, NRAS, FLT3, ASXL1, CEBPA

Column: ott-10-4143.nxml--Variables
Genes (7): U2AF1, ASXL1, OCA2, GATM, RUNX1, DNMT3A, RASSF1
